Paper: PMC9498739
Source: Rummagene, which extracts columns of genes from supplementary tables. Genes are given as human symbols even where the study used another organism, and not in the table's order.

Column: gels-08-00560.nxml--Gene
Caption: be altered/mutated in melanoma and the molecular pathways involved in melanomagenesis are summarized in **Table 1**  Genes and pathways involved in melanomaBRAFNRASKITGNAQGNA11CDKN2A (p14ARF)CDKN2A (p16INK4A)PTENLKB1MITFNF1/neurofibrominMYCCyclin D1CDK4HDM2PIK3CAAKT1,AKT2, AKT3ERBB4fibroblast growth factor receptor 3 (FGFR3)MET
Genes (13): BRAF, CDK4, ERBB4, GNA11, GNAQ, KIT, MET, MITF, MYC, NRAS, PIK3CA, PTEN, STK11
